Gene lists read by software from the paper's tables and supplementary files (Rummagene). Names were converted to human gene symbols, whatever the organism studied; row order is not kept.

Genes (14): ACSL4, ALOX5, APOB, CD36, CYBB, FASN, GPX4, HMOX1, MTTP, SAT1, SCD, SLC7A11, TF, TFRC
Column: mmc1.docx-0-Primers
Caption: Multimedia component 1

Paper: PMC10694775
